Source: Rummagene, which extracts columns of genes from supplementary tables. Genes are given as human symbols even where the study used another organism, and not in the table's order.

Genes (14): SRPX, A2M, ADAMTS4, DPYSL3, CCR4, APLNR, PLAUR, INAFM2, NOD2, HLA-DQB2, FHL5, SLFN11, VSIG4, IFITM1
Column: mmc2.xlsx-Supplementary_Table_1_xlsx-Supplementary_Table_1_Coefficient_of_each_prognostic_gene

Paper: PMC11256720
